Gene lists read by software from the paper's tables and supplementary files (Rummagene). Names were converted to human gene symbols, whatever the organism studied; row order is not kept.

Genes (6): TP53, NQO1, FGF2, CASP3, VEGFA, MDM2
Column: ijms-16-25214.nxml--Genes
Caption: which real-time PCR was performed with cDNA and the gene specific primers shown in **Table 3**  Primers used in the studyTP53MDM2COX6NQO1CASP3FGF2VEGFAACTB

Genes (7): NQO1, MDM2, ACTB, VEGFA, CASP3, TP53, FGF2
Column: ijms-16-25214.nxml--Gene
Caption: which real-time PCR was performed with cDNA and the gene specific primers shown in **Table 3**  Primers used in the studyTP53MDM2COX6NQO1CASP3FGF2VEGFAACTB

Paper: PMC4632799
